Source: Rummagene, which extracts columns of genes from supplementary tables. Genes are given as human symbols even where the study used another organism, and not in the table's order.

Genes (79): SUGT1, HSPG2, ARK2C, TRIM24, PLCZ1, SAMD8, LARP7, BAG5, OTUB2, NECTIN3, ACTL7A, SPATA7, BCL2L14, SEC14L1, AGPAT3, PSMF1, RNF138, PRKCD, HMOX2, GSG1, AKAP1, LGALS8, OSBPL10, CDKN3, SORT1, BBX, ACRV1, CKS1B, CHN2, AKAP12, SH3RF2, UPB1, PPP1R7, DLX6, SCAMP1, UBE2J1, CLIP1, PRKAR2A, SLC2A5, PRM2, HERPUD1, DNAJB4, KLK13, PPM1D, ALLC, CERT1, DNAJA4, ROPN1, SLC7A14, PRCP, HIPK3, STARD10, SPAM1, SPMAP2, SMAP1, MTDH, PAX5, PDE4D, ZNF71, SKP2, CDCA2, STAT4, TNP2, KPNA4, PARM1, TES, BCL2L11, ICA1, TNKS, PSMA6, ABHD5, FEM1C, USP16, ATP8A2, TSSK2, LPP, DDX6, KLHL10, PPM1B
Column: 18_2025_5591_MOESM3_ESM.xlsx-Sheet1-ID

Paper: PMC11850669
